Paper: PMC8764200
Source: Rummagene, which extracts columns of genes from supplementary tables. Genes are given as human symbols even where the study used another organism, and not in the table's order.

Column: mmc18.xlsx-Sheet1-Unnamed_6
Caption: identify evidence of recent positive selection among these loci (supplemental note 3, Table S6, **Table S7**)  Table S7. Ancestry-driven QTLs under positive selection
Genes (27): ACOT1 BORCS5 BSND CASP6 CATSPER3 CDH4 CENPU CRACDL CTSH GRAMD1A HPN LRCH1 MGMT NUDT19 PCBD2 POMP PPP2R5E PRDM5 PTCH1 ROBO2 SLC35A1 SORL1 SYNE2 TWIST1 UBASH3B ZFHX3 ZNF426

Column: mmc20.xlsx-Sheet1-Unnamed_10
Caption: average of 25.7% of colocalized genes were shared between datasets for a given trait (**Table S9**)  Table S9. Summary of European eQTLs that colocalize with each of the 36 hematological GWAS traits reported in Astle et al. (2016)52
Genes (11): KRT1 LPAR2 PRMT2 RAP1GAP RPS26 SIGLEC14 SULT1A1 TAF2 TNFRSF10B TSPAN32 VIL1

Column: mmc16.xlsx-Sheet1-Unnamed_1
Caption: or KEGG terms among Indonesian-specific eGenes, there are clinically relevant genes in this set (**Table S5**)  Table S5. Descriptions of the target genes of Indonesian eQTLs that show no evidence of colocalization with any of the tested European datasets and harbored an Indonesia-specific eQTL according to the mashr analysis
Genes (243): ABHD3 ABL2 ACYP2 ADGRG5 ADK ALOX5AP ANAPC4 ANKRD26 ANKRD34B ANO6 AP1G1 AP2B1 AP3M1 APP ARHGAP24 ARHGAP31 ARHGAP32 ARL15 ARL8B ASCC3 ASL ATG7 ATP1B1 ATP5F1C ATXN3 AURKA BAHD1 BLZF1 BTAF1 CAMK4 CAPN12 CAPN7 CARD11 CAT CCDC146 CCR1 CCT6A CCZ1B CD164 CDC50A CDH23 CENPK CERS2 CGGBP1 CHI3L2 CNOT6 COL6A2 CPEB3 CPNE2 CRCP CRTC3 CXCR1 CYP4F12 DDX1 DEF8 DHX38 DNAJC5 DRC9 DRG1 DTD1 DUSP18 DYM DZIP3 EED EEF1AKMT2 EHD4 ELOVL6 ENOSF1 EPHB4 ERV3-1 FAM135A FANCM FARS2 FBN2 FCRL2 FPR1 FUT8 GAA GCNT1 GCSAML GIMAP5 GKAP1 GPBP1 GYPE H3C6 HACE1 HEMK1 HEMK2 HERPUD1 IFI16 IGFBP7 ILRUN INPP5D ITGAL ITGB5 ITPR2 KLRB1 KLRK1 KRI1 LAMTOR5 LIAS LIG3 LIPE LMTK2 LRRC23 LSM8 LY96 MADD MAN1A2 MAPKAPK3 MBD5 MCM9 METTL15 MICB MITD1 MON1B MSL1 MYL6 MYSM1 NAA25 NADSYN1 NAPG NBL1 NDUFAF1 NEK3 NEK6 NIFK NIPSNAP3A NLN NPC1 NPTXR NRAS NUP35 ODF2L OSBPL8 P2RY12 PAIP1 PAQR8 PCGF3 PCTP PDCD1LG2 PDS5A PDZD8 PES1 PGM3 PHC2 PIGK PIP4K2C PLD6 POC1B POGLUT3 PPA1 PPFIA1 PPM1G PPP1R14A PPWD1 PROCR PRPF38B PRR13 PSMD9 PTPN12 RAB11FIP5 RAB31 RAB3IP RABGEF1 RARG RHOBTB2 RIF1 RNF185 RSPRY1 RSRC1 SAXO6 SBDS SDHAF3 SEMA4D SEPTIN2 SH3BGRL2 SIKE1 SLC14A1 SLC8B1 SMAP1 SNX16 SOAT1 SPOCK2 SRP54 SRP9 SS18 STAM STN1 SUCLA2 SUCLG1 SUGT1 SYNE1 TAX1BP3 TBCK TDP2 TEK TGS1 THNSL2 THUMPD1 TIA1 TIMMDC1 TIPIN TIPRL TMEM245 TMEM87B TOP1MT TOP3A TP53INP1 TPCN2 TPST1 TRAPPC13 TRIM7 TRPM7 TRRAP TTC21B TUBB6 TXNL4A TYW1 UBA7 UBE2E3 USP40 VKORC1L1 VNN1 VPS33A WDR19 WDR41 XKR8 YME1L1 YTHDC2 ZC3H15 ZCRB1 ZFP14 ZNF236 ZNF248 ZNF281 ZNF417 ZNF589 ZNF664 ZNF770 ZNF773 ZNF91 ZNG1A
